Paper: PMC6183101
Source: Rummagene, which extracts columns of genes from supplementary tables. Genes are given as human symbols even where the study used another organism, and not in the table's order.

Column: medscimonit-24-7043.nxml--Gene_symbol
Caption: circRNAs in osteosarcoma, concentrating on the progress of the deregulation, regulatory mechanisms, and functions (**Table 1**)  Functional characterization of the deregulated circRNAs in osteosarcomaNASPTCONS_ 00015354KCNH1NT5C2CANXMFN2UBAP2GLI2ABCB10HIPK3PAPPA
Genes (10): CANX, PAPPA, UBAP2, NASP, ABCB10, KCNH1, HIPK3, NT5C2, MFN2, GLI2
